Source: Rummagene, which extracts columns of genes from supplementary tables. Genes are given as human symbols even where the study used another organism, and not in the table's order.

Genes (1112): A1CF, AADAC, AADACL4, AASDH, AASDHPPT, AATF, ABCA4, ABCC1, ABCC2, ABCF3, ABCG2, ABHD17C, ABTB2, ACCS, ACD, ACOT1, ACOT12, ACOX3, ACSBG1, ACSM3, ACSS2, ACTN2, ACVR2B, ACYP2, ADAM17, ADAM19, ADAM20, ADAM22, ADAMTSL3, ADCK1, ADCY7, ADGRF5, ADH1A, ADHFE1, ADORA2B, AFG1L, AGBL3, AK5, AKAP17A, ALDH1A3, ALDH8A1, ALG1, ALG6, ALG9, ALK, ALKBH3, ALKBH4, ALKBH8, ALPK2, ALPL, AMN, AMOT, AMPH, ANGEL1, ANK1, ANKDD1A, ANKLE2, ANKRD31, ANKRD49, ANKS4B, ANO1, AOAH, AP1M1, AP4E1, AP5S1, APMAP, APOL3, APOLD1, APPBP2, APRT, APTX, AQP4, ARHGAP20, ARHGAP32, ARHGEF5, ARHGEF7, ARIH2, ARL2BP, ARMC2, ARMC6, ARMC9, ARRB1, ASB7, ASIC2, ASMTL, ASPG, ATF7IP2, ATM, ATP2A3, ATP6V0A2, ATP6V1B1, ATP8B1, ATR, B3GALNT1, BACH2, BAK1, BCAS1, BCHE, BCL11B, BCL2A1, BEND2, BEND6, BFAR, BLM, BLNK, BLOC1S4, BLTP2, BLVRA, BMPR1B, BOK, BPIFC, BRAT1, BRCA1, BRCA2, BRIP1, BTBD18, BTC, BTN3A3, C15orf61, C18orf63, C19orf44, C1QB, C1orf174, C20orf96, C2orf69, C5, C8orf48, CA5B, CA8, CACNA2D4, CALB1, CALB2, CAMK1G, CAMK4, CAMKK1, CAP2, CAPN3, CAPRIN2, CASP2, CBR4, CBX7, CCDC125, CCDC13, CCDC14, CCDC149, CCDC150, CCDC167, CCDC170, CCDC181, CCDC40, CCDC51, CCDC92, CCL20, CCNB1, CCNC, CCNG2, CD164L2, CD274, CD3D, CD3E, CD59, CD83, CDADC1, CDC23, CDC7, CDCA7, CDH20, CDH5, CDH8, CDHR2, CDK2AP1, CDKL5, CDKN3, CDX2, CEMIP2, CEP192, CEP250, CEP290, CEP295, CEP41, CEP43, CEP57L1, CEP89, CEP97, CERKL, CERS4, CERS5, CFAP210, CFAP251, CFAP43, CFAP47, CFAP52, CFAP53, CFAP54, CFAP61, CFAP69, CFAP70, CFAP74, CFAP99, CHD1L, CHL1, CHLSN, CINP, CIPC, CLCA2, CLEC6A, CLHC1, CLIC5, CLIC6, CLIP4, CLK3, CLYBL, CMKLR2, CNGB3, CNKSR3, CNTN3, CNTNAP4, COCH, COL20A1, COL23A1, COL26A1, COL9A1, COLGALT2, COP1, COQ2, COQ3, COQ9, CORIN, CPA6, CPAP, CPSF3, CRACDL, CRAMP1, CRAT, CREM, CRYAB, CRYBG1, CRYZ, CRYZL1, CSF1R, CSGALNACT1, CSMD1, CSMD2, CSTF1, CTIF, CTNNA3, CTSE, CUBN, CUL4B, CYLD, CYP17A1, CYP24A1, CYP2C8, CYP39A1, CYP4F22, DAW1, DBT, DBX2, DCAF1, DCAF17, DCBLD1, DDB2, DDHD1, DDX23, DDX59, DDX60, DGAT2, DGKE, DHRS12, DHRS13, DHRS9, DHX35, DIP2A, DIPK1C, DIPK2B, DLC1, DLX2, DMGDH, DMRTB1, DMTF1, DNAAF8, DNAH10, DNAH3, DNAH5, DNAI3, DNAI4, DNAI7, DNAJB13, DNAJC13, DNAJC21, DNAJC24, DNAJC28, DNASE2B, DPY19L3, DPY19L4, DRAXIN, DRC10, DRC3, DRC9, DROSHA, DSC1, DTWD1, DTWD2, DUS2, DYM, DYRK3, DYSF, E2F5, EARS2, EDARADD, EDN2, EFCAB5, EFCAB7, EFHC1, EGFL7, EHD4, EIF2AK1, EIF2B5, EIF2D, EIF4ENIF1, ELOVL2, ELP1, ELP2, ELP3, ELP4, EMCN, EML6, EN1, ENO4, ENOX2, ENPP3, ENTPD5, ENTR1, EP400, EPB42, EPCIP, EPHA6, EPHB1, ERCC4, ERCC6, ERGIC2, ERICH3, ERICH5, ESRP2, EVA1C, EXO1, EXOC5, EXOSC10, EXOSC8, EYA2, F13A1, FAAP20, FABP6, FAIM, FAM120B, FAM149A, FAM151B, FAM169A, FAM174B, FAM178B, FAM228B, FAN1, FANCA, FANCC, FANCD2, FBH1, FBXL18, FBXL2, FBXO15, FBXO48, FEM1C, FHIT, FHL5, FIGNL1, FIRRM, FLT1, FLT3, FLT4, FOLH1, FREM1, FRMPD2, FSIP1, FST, FSTL3, FTCD, FUNDC1, FXN, FYCO1, GABPB1, GABRB1, GALK2, GALNT12, GALNT15, GANC, GAREM1, GARRE1, GATA3, GCNA, GDAP1, GET4, GFI1, GFM2, GGPS1, GGT1, GJA3, GK5, GLIPR1, GLIS2, GLMN, GLRA3, GLT1D1, GPAM, GPATCH2L, GPR174, GPR180, GPR88, GPRIN3, GRAMD1C, GRAMD2B, GRHL1, GRHL2, GRM4, GSR, GSTCD, GSTT1, GTF2E2, GTF3C3, HABP4, HACD4, HACE1, HADHB, HAVCR2, HCK, HCN4, HEG1, HELB, HEMK1, HENMT1, HEPH, HERC3, HFM1, HHAT, HHLA2, HIF1AN, HMGCLL1, HORMAD2, HOXA4, HPS3, HS3ST3B1, HSF2BP, HTR1B, HTR2A, HTR2C, HYAL1, IBA57, ICE2, ICOS, ID1, IDO2, IFNGR2, IGF1, IKZF2, IKZF3, IL10RA, IL1RAPL1, IL23R, IL2RA, IL6R, IL7R, ILDR2, IMMP1L, IMPA2, IMPACT, INHA, INTS10, INTS8, INTS9, IQCH, IQCM, ISOC1, ITGA10, ITGA2, ITGA2B, ITGB2, ITGB3, ITGB3BP, ITGB6, ITK, ITPRIP, JHY, JPH1, KANK4, KATNAL1, KATNIP, KBTBD8, KCMF1, KCNH5, KCNJ1, KCNK16, KCNU1, KDM1B, KDM2B, KDR, KIAA0319, KIAA0825, KIF25, KIF26B, KIF27, KIFC3, KLHDC1, KLHL2, KLHL26, KLHL28, KLHL4, KMT5A, KNOP1, KPNA6, KYAT1, KYNU, L2HGDH, LAYN, LCA5L, LCMT1, LGI2, LGR5, LHCGR, LHFPL3, LHX6, LIMD2, LIN9, LINGO1, LIPC, LITAF, LMF1, LMO1, LMTK2, LNX2, LONRF1, LONRF3, LRP1B, LRRC27, LRRC28, LRRC40, LRRC72, LRRC9, LRRIQ1, LRRK1, LRRTM3, MAEL, MAL2, MANEA, MAOA, MAP3K19, MAP9, MAPKAPK3, MARF1, MASTL, MBLAC2, MBOAT1, MBTD1, MCM8, MCM9, MDH1B, MED18, MED8, MEGF11, MEI4, METTL15, METTL21A, METTL27, MFNG, MFSD8, MGAM, MIPOL1, MLH1, MLH3, MLYCD, MMRN1, MMRN2, MMS22L, MORC4, MOSPD2, MOV10, MOV10L1, MPEG1, MPHOSPH9, MPP3, MPPED1, MPZL3, MRAP2, MRC1, MRE11, MRM1, MROH1, MRPS22, MSANTD4, MSH2, MSH3, MSI1, MTBP, MTFMT, MTHFD2, MTMR12, MTMR7, MTO1, MTOR, MTTP, MTUS2, MTX3, MUC6, MUL1, MYB, MYBL1, MYBPC3, MYCBP2, MYD88, MYH11, MYO15B, MYO3A, MYO3B, MYO7B, MYRIP, N4BP2L2, NAALAD2, NAIF1, NAPEPLD, NARS2, NCEH1, NCKAP5, NCOA4, NCSTN, NDC1, NDUFAF1, NDUFAF2, NDUFAF4, NEK3, NEK4, NEK5, NELL1, NEMP2, NF2, NFAM1, NFE2L1, NGEF, NGF, NHLRC3, NIPAL3, NIT2, NKAPD1, NMT2, NOBOX, NOD1, NOL11, NOX4, NPAT, NR1I3, NR2C2, NR5A1, NRBP2, NRDC, NRDE2, NRG4, NSD3, NSUN2, NSUN6, NT5DC3, NTAQ1, NTN3, NUB1, NUDT15, NUGGC, NUP210L, NWD2, ODAD2, OMA1, OPCML, ORC2, ORC6, OSGIN1, OTUD3, OTUD4, OTUD7A, P2RY10, PAF1, PANK4, PAPSS1, PAXIP1, PCBD2, PCDH12, PCDH8, PCNX4, PDCD2L, PDGFD, PDPR, PEBP4, PECAM1, PEX10, PEX11G, PGP, PHKB, PIAS1, PIAS2, PIAS4, PIGB, PIGK, PIGN, PIKFYVE, PIPOX, PITPNM3, PLA2G12B, PLA2G7, PLAC8, PLAGL2, PLAU, PLCB2, PLD5, PLEKHG5, PLEKHH2, PLIN2, PLS1, PLSCR2, PLVAP, PLXNA2, PM20D1, PMS1, PNLIPRP2, PNPLA4, PNPT1, POC5, PODN, POFUT1, POLE, POLN, POLR1A, POLR3G, POLR3H, PON2, POP1, POPDC1, POT1, PPEF2, PPIP5K1, PPP1R14D, PPP2R3B, PPP2R5D, PRIMPOL, PRLR, PRMT7, PROCR, PRORP, PROSER1, PRPF18, PRTG, PRXL2C, PTDSS1, PTGER2, PTPDC1, PTPN4, PTPRB, PTPRJ, PUDP, PUS10, PUS7, PYGB, PYGO2, QRSL1, QSOX2, RAB11FIP3, RAB36, RAB3B, RAB3IL1, RAB40B, RAB6A, RAD1, RAD21L1, RADIL, RADX, RAP2A, RARS2, RASSF6, RBM11, RBM27, RBM45, RCC1, RDH12, RECQL5, REDIC1, RFESD, RFX3, RFX4, RGN, RGS10, RHAG, RHBDD1, RHNO1, RHOA, RHOBTB3, RHOJ, RHOT1, RIBC2, RIF1, RIMS4, RIN3, RINT1, RIPK2, RIPOR3, RMDN1, RNF123, RNF144B, RNF170, RNF180, RNF182, RNF19B, RNF212, RNF213, RNF6, RP2, RPAIN, RPGRIP1L, RSPH1, RSPH10B2, RSPH9, RTCB, RTEL1, RTN4IP1, RUNDC3B, RUNX3, RWDD3, S100A16, S1PR1, SACK1B, SAV1, SAYSD1, SBSPON, SCARB1, SCARF1, SCD5, SCLT1, SCN2B, SCRN1, SDK1, SDR42E1, SEC22A, SEC22C, SEMA4A, SEMA4G, SEPSECS, SERAC1, SERINC3, SERPINB10, SETD1B, SETD4, SETDB1, SETDB2, SFI1, SFMBT1, SH2B3, SH2D1B, SH2D4A, SH3RF3, SH3TC1, SHANK2, SHOC1, SHPRH, SHQ1, SIDT1, SINHCAF, SIRPB1, SLC13A1, SLC16A12, SLC16A4, SLC16A9, SLC1A6, SLC22A2, SLC23A3, SLC25A12, SLC25A19, SLC25A27, SLC26A8, SLC27A6, SLC35A3, SLC35F3, SLC35F4, SLC36A4, SLC37A4, SLC38A9, SLC39A6, SLC41A2, SLC4A1AP, SLC4A8, SLC51A, SLC5A12, SLC66A1, SLC68A1, SLC6A4, SLCO4A1, SLIT1, SLX4, SMC6, SMOX, SMPD4, SMPDL3A, SNAP47, SNCAIP, SNRNP35, SNX20, SOCS4, SORCS3, SOX10, SOX2, SPACA1, SPAG1, SPAG16, SPAG17, SPATA17, SPATA7, SPEF2, SPTB, SPTBN5, SPTLC1, SRP14, SRSF7, SSH1, ST6GALNAC2, ST6GALNAC5, ST8SIA6, STAB2, STAM2, STAT4, STIMATE, STN1, STRA8, STXBP4, SUPV3L1, SUSD1, SVOP, SWT1, TAF4B, TAPT1, TARDBP, TARS2, TBCK, TBP, TBXAS1, TC2N, TCEA3, TCTN1, TCTN3, TDRD12, TDRD15, TDRD5, TDRD6, TEC, TEK, TEKT4, TENM1, TENM2, TENT5C, TERT, TEX11, TEX14, TEX36, TFAP2A, TFCP2L1, TFEC, TGDS, THAP12, THEMIS, THNSL1, THSD7B, THUMPD1, THUMPD2, TIE1, TINAG, TIPIN, TLL2, TLR6, TM2D1, TM4SF1, TMCC3, TMEM108, TMEM121, TMEM150C, TMEM154, TMEM156, TMEM163, TMEM17, TMEM170B, TMEM171, TMEM184C, TMEM200C, TMEM222, TMEM237, TMEM266, TMEM62, TMEM68, TMEM80, TMIGD2, TMTC4, TMX1, TNFRSF11A, TNFRSF17, TNFRSF9, TNFSF11, TNFSF8, TNR, TOM1L1, TOMM70, TOPBP1, TOPORS, TOX3, TP53I3, TP53INP1, TPBG, TPCN1, TPCN2, TPD52L2, TPM2, TPRA1, TRAF2, TRAM2, TRAPPC10, TRHDE, TRIM10, TRIM59, TRIT1, TRMT10A, TRMT13, TRMT2A, TRMU, TRPC3, TRPM3, TRPM8, TSC1, TSKU, TSNAX, TTC21B, TTC29, TTC4, TTLL11, TUBGCP4, TUBGCP5, TVP23A, TYMP, TYMS, UBA3, UBE3C, UBN2, UBXN10, UBXN2A, ULK3, UPK3A, USH2A, USP18, USP37, USP40, USP54, USPL1, UTP20, UTP25, UTP6, VIPAS39, VPS54, VSIR, VWA3A, VWDE, WARS2, WASHC1, WASHC4, WASHC5, WDR11, WDR25, WDR33, WDR62, WDR72, WDR88, WNT16, WNT9A, XPC, XRCC2, XRCC3, YPEL2, YPEL5, YTHDF1, ZBBX, ZBTB38, ZBTB40, ZBTB41, ZBTB49, ZC3H12D, ZDHHC18, ZDHHC21, ZFAND6, ZFAT, ZFYVE16, ZFYVE9, ZGRF1, ZHX3, ZMYM4, ZNF281, ZNF366, ZNF385B, ZNF507, ZNF518B, ZNF532, ZNF541, ZNF800, ZNG1A, ZPBP, ZRANB3, ZRSR2, ZYG11B
Column: mmc6.xlsx-Sheet1-Unnamed_7

Genes (806): A1CF, AASDH, AATF, ABCA4, ABCA9, ABCF3, ABCG2, ABHD2, ABTB2, ACADL, ACD, ACOT1, ACOX3, ACSM3, ACSS2, ACTC1, ACTN2, ACYP2, ADAR, ADARB2, ADCK1, ADCK5, ADCY7, ADH1A, ADHFE1, AFG1L, AFMID, AGO1, AGO2, ALG1, ALG14, ALG6, ALG9, ALK, ALPK2, AMFR, AMOT, AMPH, ANK1, ANO1, AOAH, AP1M1, AP4E1, AP5S1, APMAP, APOL3, APTX, AQP4, ARIH2, ARL6, ARMC2, ARMC6, ARMC9, ARRB1, ARX, ASB7, ASCC1, ASCL1, ASIC2, ATF7IP2, ATG10, ATL3, ATM, ATR, AVL9, BACH2, BAK1, BBS2, BCAS1, BEND2, BEND6, BFAR, BLM, BLNK, BOK, BPIFC, BRAT1, BRCA1, BRCA2, BRD8, BRIP1, BSCL2, BSND, BTC, BTD, C1QA, C1QB, C1QC, C1QL3, CALB1, CALB2, CAP2, CASP2, CBR4, CBX7, CCL20, CCNB1, CCNC, CCNG2, CCNT2, CD34, CD36, CD3D, CD3E, CD59, CD83, CDC23, CDC42EP1, CDC7, CDCA7, CDHR2, CDKL1, CDKL5, CDKN3, CDX2, CEP41, CEP44, CEP76, CEP89, CEP97, CERKL, CERS4, CERS5, CH25H, CHD1L, CIB2, CINP, CIP2A, CIPC, CLCA2, CLCNKB, CLHC1, CLIC5, CLIC6, CLIP4, CLK3, CLRN3, CLYBL, CMC1, CMKLR2, CNGB3, CNIH3, CNTD1, CNTN3, COCH, COP1, COPS7B, COQ2, COQ3, COQ6, COQ9, CORIN, COX11, CPAP, CPN2, CPNE4, CPSF3, CPTP, CREM, CRHR2, CRYAB, CSF1R, CSMD1, CSMD2, CSTA, CSTF1, CTIF, CTSE, CUBN, CUL4B, CYLD, CYYR1, DAW1, DBX2, DCAF1, DCAKD, DCK, DDAH1, DDB2, DDHD1, DDX11, DDX23, DDX59, DDX60, DGAT2, DGKE, DHRS9, DHX35, DIP2A, DLX2, DMTF1, DNAI1, DNAI3, DNAI4, DNAI7, DRC10, DRC3, DRC8, DRC9, DRGX, DSC1, DTWD1, DTWD2, DUS2, DYM, DYRK3, DYSF, E2F5, EBF3, EDN2, EDRF1, EFHC1, EGFL7, EHD4, EIF2D, EIPR1, ELF3, ELP1, ELP2, ELP3, ELP4, ENDOV, ENO4, ENOX2, ENPP3, ENTR1, EP400, EPB42, EPCIP, EPHA6, EPHB1, ERCC4, ERCC6, ESRP2, EVA1C, EXD1, EXO1, EXOC5, EYA2, EYS, F13A1, FABP6, FAIM, FAN1, FANCA, FANCC, FAT4, FBH1, FBXL2, FBXO15, FEM1C, FHIT, FHL5, FHOD1, FLT3, FOLH1, FOLR1, FREM1, FSIP1, FST, FSTL3, FTCD, FUT9, FXN, FYCO1, FZR1, GAA, GALK2, GANC, GATA3, GATB, GCNA, GDAP1, GET4, GFI1, GGPS1, GGT1, GLIS1, GLIS2, GLMN, GLOD4, GLRA3, GNAQ, GNB1L, GNMT, GP9, GPAM, GPAT2, GPN2, GPR20, GPR88, GPRIN3, GPSM1, GRHL1, GRHL2, GRIA2, GRIK2, GRIP2, GRM4, GSG1L, GSTCD, GSTT1, HABP4, HACD4, HACE1, HADHB, HAUS8, HCK, HCN4, HEG1, HELB, HEMK1, HEPH, HERC3, HFM1, HHAT, HHLA2, HNF4A, HPS3, HSPA1A, HYAL1, HYAL3, ICE2, ICOS, ID1, IGF1, IGLL1, IKBIP, IKZF2, IKZF3, IL23R, IL2RA, IL5RA, IL6R, IL7R, ILDR2, IMPA2, IMPG2, ING2, INHA, INTS10, INTS8, INTS9, IQCH, IQCM, IRF4, ISOC1, ITGB3BP, ITK, JHY, JPH1, KANK4, KCMF1, KCNH1, KCNH5, KCNJ1, KCNK1, KCNRG, KCNU1, KDM1B, KDM2B, KIF25, KIF27, KIF9, KIFC3, KIN, KLHL2, KLHL4, KMT5A, KNOP1, KYNU, LAD1, LAMP5, LAYN, LCA5L, LCMT1, LCP1, LGI2, LGR5, LHX2, LHX6, LIMD2, LIN9, LIPC, LIPE, LITAF, LMF1, LMO1, LMTK2, LNX2, LRP1B, LRP2, LRRC9, LRRK1, LYRM7, MAEL, MAK, MAL2, MANEA, MAP9, MAPK3, MARF1, MASTL, MBTD1, MCM4, MCM8, MCM9, MDH1B, MED18, MED8, MEI4, MEIOC, MFNG, MFSD8, MGA, MIXL1, MLH1, MLH3, MMRN1, MMRN2, MOB1B, MOCS1, MOK, MORC4, MORN2, MORN3, MOV10, MPEG1, MPHOSPH9, MPP3, MPZL3, MRAP2, MRC1, MRE11, MRM1, MRNIP, MROH1, MRS2, MSH2, MSH3, MTBP, MTMR7, MTO1, MTOR, MTRR, MTUS2, MTX3, MUC4, MUC6, MUL1, MYB, MYCT1, MYD88, MYH11, MYO3A, MYO3B, MYO5B, MYO7B, MYRIP, NAIF1, NCEH1, NCOA4, NDC1, NDUFAF1, NEK3, NEK4, NEK5, NELL1, NEMP2, NFAM1, NFRKB, NGEF, NGF, NINJ2, NIPAL3, NIT2, NMT2, NOBOX, NOD1, NOL11, NOM1, NOS1AP, NOS3, NOTUM, NOX4, NPAT, NPHP1, NPRL3, NR1H3, NR1I3, NR2C2, NR2F6, NR6A1, NRBP2, NRDC, NRDE2, NRG4, NSD3, NSUN2, NSUN6, NTAQ1, NUB1, NWD2, ODAD2, OMA1, OPCML, ORC2, ORC5, ORC6, OTUD3, OTUD4, P2RY10, PACRG, PAF1, PANK4, PAX5, PCDH8, PCGF3, PDCL3, PDGFD, PDPR, PEBP4, PECAM1, PEX10, PGM5, PGP, PGPEP1, PHTF1, PIAS1, PIAS2, PIAS4, PICK1, PIGB, PIGK, PIGL, PIGN, PIGV, PISD, PKM, PLAC8, PLCB2, PLCG1, PLD5, PLIN2, PLPP7, PLVAP, PMM1, PMS1, PNPT1, POC5, PODN, POF1B, POLI, POLR3G, POLR3H, POMC, PON2, POP1, POU2AF1, PPIP5K1, PRG4, PRLR, PROCR, PRORP, PRPF18, PRTG, PSTK, PTCD3, PTPRB, PTPRJ, PUDP, PUS10, PUS7, PUSL1, PYGB, PYGO2, QSOX2, RAB29, RAB36, RAB3B, RAB6A, RAD1, RADIL, RADX, RAP2A, RBM11, RBM27, RBM45, RBM48, RCC1, RDH12, RECQL5, RFESD, RFK, RFX3, RFX4, RGN, RGS10, RHAG, RHNO1, RHOA, RHOJ, RHOT1, RIBC2, RIF1, RIMS4, RIN3, RINT1, RIPK2, RNF6, RP2, RPA1, RPGRIP1L, RPTOR, RSPH1, RSPH9, RTCB, RTEL1, RUNX3, RWDD3, S1PR1, SAV1, SBK1, SCARF1, SCD5, SCGN, SCLT1, SCN2B, SCN4A, SCRIB, SCRN1, SDK1, SELENOO, SETD4, SFI1, SGSM3, SH2B3, SHOC1, SHPK, SHPRH, SHQ1, SIDT1, SLC12A7, SLC25A26, SLC25A27, SLC25A37, SLC37A4, SLC51A, SLC66A1, SLIT1, SLX4, SMC6, SMOC1, SMOX, SMPDL3A, SNTB2, SNX10, SNX20, SOCS4, SOX10, SOX13, SOX2, SPAG1, SPCS2, SPDYA, SPEF1, SPEF2, SPNS2, SPOCK3, SREK1, SRP14, SRSF7, SSH1, ST8SIA6, STAB2, STAM2, STAT4, STN1, STRA8, SUPV3L1, SUSD1, SUSD3, SV2B, SVOP, SWT1, SYNM, SYT14, SYTL5, TAF4B, TAMM41, TAPT1, TBCK, TBP, TBXAS1, TC2N, TCEA3, TCTN1, TCTN3, TDRD5, TDRD6, TEC, TEK, TEKT4, TEN1, TENM2, TERT, TEX11, TEX14, TEX30, TEX36, TFEC, TGDS, THBS4, TIE1, TINAG, TIPIN, TLL2, TLR6, TM2D1, TMC7, TMCC3, TMCO4, TMEM259, TMTC4, TMX1, TOP3B, TOX3, TPBG, TPCN1, TPCN2, TPD52L2, TPM2, TPRA1, TRAF2, TRAM2, TRHDE, TRIL, TRIQK, TRIT1, TRMT44, TRMT61A, TRMU, TRPC3, TRPC5, TRPM3, TRPM8, TSC1, TSKU, TSNAX, TTC29, TTC4, TTF2, TTI2, TUBGCP4, TUBGCP5, TUBGCP6, TULP3, TXNRD2, UBA3, UBE3C, UBN2, UGT8, UHMK1, ULK3, UNK, UPK3A, USH2A, USP18, USPL1, UTP20, UTP25, UTP6, VASH1, VGLL3, VIPAS39, VPS25, VPS54, VSIR, VWA2, VWA3A, VWDE, WASHC1, WDR11, WDR19, WDR25, WDR26, WDR33, WDR72, WDR76, WDR88, WNT16, WNT9A, XPC, XRCC2, XRCC3, YPEL2, YPEL5, ZBBX, ZC3H3, ZFAT, ZGRF1, ZHX3, ZMYM4, ZNG1A, ZPBP, ZPLD1
Column: mmc6.xlsx-Sheet1-Unnamed_8

Genes (27): ADH1A, ADH5, ARID5B, BACE2, C4orf17, CGNL1, CPNE2, CYLD, DENND1B, DTNA, EGR2, ESRRG, LHX9, MTTP, MYOM2, OPCML, PDK4, PSMD7, PUDP, RNPC3, RRM2B, SNX20, SRI, TBC1D4, TNNT2, TRMT10A, WDR31
Column: mmc7.xlsx-Sheet1-Unnamed_6

Paper: PMC11930628
